Paper: PMC9198283
Source: Rummagene, which extracts columns of genes from supplementary tables. Genes are given as human symbols even where the study used another organism, and not in the table's order.

Column: Table2.XLSX-Table_S2-Table_S2_Platelet-related_gene_list
Caption: Click here for additional data file
Genes (1426): AAAS, AAMP, AATF, ABCA5, ABCB7, ABCC3, ABCC4, ABCD4, ABCF3, ABHD4, ABHD5, ABLIM3, ACAP1, ACCS, ACCSL, ACER2, ACER3, ACIN1, ACOT7, ACRBP, ACTB, ACTN1, ADA, ADAM28, ADAM9, ADCY3, ADI1, ADIPOR1, ADK, ADSL, AFAP1L2, AFF4, AGGF1, AGO2, AGPAT1, AIMP1, AIP, AKAP13, AKIP1, AKR7A2, AKTIP, ALDOA, ALG5, ALOX5AP, AMFR, AMN1, ANK1, ANKRA2, ANKRD11, ANKRD13D, ANKRD17, ANKRD26, ANKRD36, ANKRD36B, ANKRD36C, ANKRD44, ANKZF1, ANO2, ANP32E, ANXA1, ANXA3, ANXA6, AOAH, AP1B1, AP1G2, AP1S2, AP2B1, AP2M1, AP3D1, APBB1IP, APEH, APLP2, APMAP, APOBEC3G, APRT, AQP10, ARAP2, ARB2A, ARF4, ARG2, ARGLU1, ARHGAP15, ARHGAP26, ARHGAP30, ARHGAP9, ARHGDIB, ARHGEF1, ARID3B, ARID4A, ARID4B, ARID5B, ARL1, ARL15, ARL2, ARPC1B, ARSA, ASAH1, ASCC3, ASH1L, ASNS, ASNSD1, ATG16L2, ATIC, ATM, ATOX1, ATP11A, ATP1A1, ATP2B1, ATP6AP1, ATP6V0A1, ATP9A, ATR, ATXN2L, AUP1, B4GALT3, BAG6, BAP1, BAZ2A, BAZ2B, BBLN, BCAP31, BCAS2, BCCIP, BCLAF1, BDP1, BEST3, BIN1, BIN3, BIRC3, BIRC6, BLTP1, BLTP2, BLTP3A, BNIP3L, BOD1L1, BRD4, BRD7, BRD8, BRIX1, BSG, BST2, BTAF1, BTF3L4, C12orf75, C12orf76, C1orf162, C1orf198, C21orf58, C6orf62, CA1, CALCOCO1, CALM3, CALR, CALU, CAMK4, CAND1, CAP1, CAPN1, CAPN11, CAPN2, CAPN8, CAPZA2, CAPZB, CARS2, CASP8, CASP8AP2, CAV2, CBLB, CCDC12, CCDC141, CCDC174, CCDC66, CCDC69, CCDC88A, CCL4, CCL5, CCNG1, CCNL1, CCNL2, CCR7, CCT4, CCT6A, CCT7, CD151, CD160, CD163, CD19, CD2, CD27, CD300A, CD36, CD3D, CD3E, CD3G, CD4, CD44, CD48, CD53, CD59, CD69, CD74, CD79A, CD79B, CD82, CD86, CD99, CDC25B, CDC40, CDC42SE1, CDC42SE2, CDK5RAP1, CDK5RAP2, CDK5RAP3, CDK7, CDKN1A, CEBPZ, CENPC, CEP152, CEP290, CEP44, CEP85L, CEP95, CETN2, CETP, CFL1, CFP, CGRRF1, CHD1, CHD6, CHD8, CHMP6, CLEC12A, CLEC16A, CLEC2B, CLEC2D, CLIC3, CLK1, CLK4, CLPX, CLU, CMBL, CMC2, CMPK1, CNIH4, CNN1, CNOT8, CNTRL, COMMD1, COMMD6, CORO1A, CORO1C, COX7C, CPED1, CPQ, CPSF1, CPVL, CR1L, CREBBP, CREG1, CRELD1, CRLF3, CRLS1, CRYM, CSDE1, CSF1R, CSF3R, CST7, CTC1, CTDSPL2, CTNNA1, CTNS, CTSA, CTSH, CTSS, CTSW, CUL2, CUTC, CUX1, CWC15, CWC22, CWC25, CWC27, CWF19L2, CXXC1, CYB5B, CYB5R1, CYB5R3, CYBA, CYC1, CYLD, CYP20A1, CYTH1, CYTH4, CYTIP, DAP, DBNL, DCAKD, DCLRE1C, DCP1A, DCTN4, DCUN1D1, DCXR, DDOST, DDX1, DDX10, DDX17, DDX18, DDX21, DDX24, DDX27, DDX39A, DDX46, DDX5, DDX55, DDX56, DDX60, DEFA3, DENND1C, DENND2D, DENND5A, DERA, DGKA, DHCR7, DHX15, DHX16, DHX30, DHX36, DIAPH2, DICER1, DIS3, DKC1, DMAP1, DMTF1, DNAJB11, DNAJB12, DNAJC10, DNAJC13, DNAJC17, DNAJC19, DNTTIP2, DOCK10, DOCK8, DOK2, DPEP2, DPP4, DPY19L1, DPY30, DRC8, DRG1, DRG2, DROSHA, DSTN, DTNBP1, DUSP6, DUT, DYNC1H1, DYNLT3, EBNA1BP2, EBP, ECM1, EED, EEF1B2, EEF1D, EGF, EGFL7, EIF1, EIF2A, EIF2AK4, EIF2B3, EIF2B4, EIF3A, EIF3B, EIF3D, EIF3E, EIF3F, EIF3G, EIF3H, EIF3K, EIF3M, EIF4B, EIF4G1, EIF4G2, EIF5B, ELP2, ELP5, EMC7, EMCN, EMG1, EML4, ENTPD5, EP300, EPC1, EPS15L1, ERAP1, ERAP2, ERC1, ERCC3, ERGIC2, ERMARD, ESAM, ESF1, ESYT1, ETFA, EXOC1, EXOSC1, EXOSC10, EXOSC4, EXOSC8, EXOSC9, EZH1, EZR, F13A1, F2R, F8, FABP4, FAF1, FAF2, FAH, FAM162A, FANCA, FARS2, FARSB, FASTKD2, FASTKD4, FAU, FAXDC2, FBL, FBXO38, FBXW5, FCER1A, FCER1G, FCER2, FCGR2A, FCGR3A, FCGRT, FCHSD2, FCN1, FCRL3, FCRL6, FECH, FERMT3, FGR, FHL1, FHL2, FKBP11, FKBP1A, FKBP2, FLII, FMNL1, FMO5, FNBP1, FNBP4, FOS, FRG1, FRMD3, FSAF1, FTH1, FTL, FTSJ3, FUNDC2, FUS, FXYD3, G3BP1, G6PD, GART, GBP2, GBP5, GCC2, GFI1B, GFM1, GGA1, GGNBP2, GIGYF2, GIMAP4, GIMAP5, GIMAP7, GLA, GLG1, GLIPR1, GLOD4, GLRX, GLUD1, GNAS, GNB5, GNG2, GNL2, GNL3, GNLY, GNPTAB, GOLGA4, GON4L, GOSR1, GP6, GPAA1, GPATCH11, GPATCH4, GPI, GPN1, GPR137, GPX4, GRB14, GRTP1, GSTM3, GSTM4, GSTM5, GTF2A2, GTF2F1, GTF2F2, GTF3C6, GTPBP4, GZMA, GZMB, GZMH, HARS2, HAX1, HBD, HBE1, HBG1, HBG2, HBQ1, HCFC1R1, HDDC2, HDGF, HEATR1, HEATR5B, HECTD1, HELQ, HERC4, HERPUD1, HEXB, HIBCH, HINT1, HK1, HK3, HLA-DMA, HLA-DMB, HLA-DRA, HLA-DRB1, HLA-E, HM13, HMG20B, HMOX2, HNRNPA1, HNRNPA3, HNRNPD, HNRNPDL, HNRNPM, HNRNPU, HOMER2, HPS1, HPSE, HSD17B12, HSH2D, HSP90AB1, HSP90B1, HSPA14, HSPA4, HSPA5, HSPA9, HSPB1, HSPD1, HSPE1, HSPH1, HTATIP2, HTATSF1, HVCN1, HYAL3, IARS2, IBTK, ICAM3, ID2, IDS, IFI16, IFI27, IFITM2, IFITM3, IFNAR1, IGSF6, IK, IKBKG, IL10RA, IL27RA, IL2RG, IL32, IL7R, ILF3, IMP4, IMPDH2, INF2, INIP, INPP5D, INTS10, INTS3, IPO11, IPO5, IQCB1, IQGAP1, IRF1, IRF3, ISCA1, ISCU, ISG20, ITFG1, ITGA2B, ITGA4, ITGAL, ITGB1, ITGB2, ITGB7, ITK, ITPA, ITPRIPL2, ITSN2, IVD, IWS1, JMJD1C, KANSL2, KAT7, KATNAL1, KCNMB1, KCTD20, KDM4C, KDM5A, KHDRBS1, KIF13B, KIF22, KIFAP3, KIN, KLF6, KLHDC8B, KLRB1, KLRC1, KLRD1, KLRF1, KMT2A, KNTC1, KPNB1, KRI1, KRR1, KTN1, L3MBTL1, L3MBTL3, LAIR1, LAMTOR1, LANCL3, LAPTM4A, LAPTM4B, LARP7, LCK, LCN2, LDAF1, LEF1, LEO1, LEPROTL1, LGALS3BP, LGALS8, LGMN, LIG1, LILRB1, LILRB2, LIMD2, LIPA, LMLN, LOXL3, LRP1, LRP10, LRPAP1, LRPPRC, LRRK2, LSM2, LSM5, LSM6, LSM7, LSMEM1, LSP1, LTB, LTN1, LTV1, LUC7L, LUC7L3, LY6E, LY9, LYAR, LYST, M1AP, MAD1L1, MAN2A2, MAOB, MAP1A, MAP1B, MAP3K1, MAP4K1, MBNL1, MCM2, MCM3, MCM7, MCTS1, MDM4, MDN1, ME1, MED13L, MED23, METTL17, METTL22, METTL5, MFAP1, MGAT4A, MIA3, MICAL1, MIIP, MITD1, MITF, MLC1, MLLT3, MMD, MMP1, MMS19, MOB2, MON2, MPHOSPH10, MPHOSPH8, MPPE1, MRPL1, MRPL11, MRPL13, MRPL20, MRPL21, MRPL22, MRPL24, MRPL37, MRPL39, MRPL52, MRPL55, MRPL9, MRPS15, MRPS18B, MRPS21, MRPS23, MRPS5, MRPS7, MRPS9, MS4A1, MS4A6A, MSANTD3, MSL3, MTF2, MTFR1L, MTHFD1, MTIF2, MTMR2, MTO1, MTOR, MTRF1L, MYL6, MYL9, MYO15B, MYO1F, MYO1G, MYO3B, MYO9A, MZB1, N4BP2L1, N4BP2L2, NAA16, NAA38, NAAA, NADSYN1, NAGK, NAP1L1, NAPA, NAPG, NASP, NAT10, NBPF10, NBPF3, NCAPD2, NCKAP1L, NCKIPSD, NCOA4, NDE1, NDRG3, NDUFA12, NDUFAB1, NDUFAF3, NDUFB2, NDUFS3, NDUFV1, NEDD9, NELL2, NFATC3, NFIB, NFKB1, NFKBIA, NGDN, NHP2, NID1, NIFK, NINJ1, NIPBL, NKAP, NKG7, NLRP1, NME4, NOAZFP, NOB1, NOC3L, NOL11, NOL12, NOL8, NOP56, NOP58, NOSIP, NPL, NPM1, NPRL2, NR2C1, NSA2, NSMAF, NSMCE1, NSMCE4A, NSUN2, NUCB1, NUCLEOLIN, NUDCD2, NUDT21, NUMA1, NUP107, NUP133, NUP153, NUP155, NUP205, NUP210, NUP88, NUTF2, NXF1, OAZ1, OCIAD2, ODF2L, OGT, OR2B6, ORAI2, OSBP2, OSGEP, OST4, OSTC, OXNAD1, P2RX1, PA2G4, PABPC4, PADI4, PAIP2, PAK1IP1, PAN2, PARP1, PARP8, PARVB, PARVG, PBDC1, PBLD, PBRM1, PBXIP1, PCF11, PCM1, PCNT, PCTP, PCYT1B, PDCD11, PDCD5, PDCL3, PDE2A, PDGFC, PDIA4, PDIA6, PDLIM5, PEAR1, PEX3, PF4V1, PFDN2, PFDN4, PFKM, PGD, PGRMC1, PHAX, PHB1, PHB2, PHF21A, PHF3, PHF6, PHIP, PHKB, PHKG2, PHTF2, PIBF1, PIGK, PIK3CD, PIK3IP1, PILRA, PIM2, PKIG, PKM, PKN1, PLA2G4C, PLAC8, PLCB2, PLEKHB2, PLIN3, PLTP, PLXDC2, PMPCB, PNISR, PNN, PNPT1, POC5, POLR1C, POLR2E, POLR2F, POP5, PPA1, PPDPF, PPFIA1, PPIB, PPIG, PPIH, PPP1R10, PPP1R18, PPP1R2, PPP1R21, PPP2R2A, PPT1, PPWD1, PRDX2, PRDX4, PRELID2, PREX1, PRKAB2, PRKAR1B, PRKD2, PRKDC, PROS1, PRP4K, PRPF3, PRPF31, PRPF38A, PRPF38B, PRPF39, PRPF40A, PRPF6, PRSS50, PRTFDC1, PRUNE2, PSAP, PSMA5, PSMC6, PSME2, PSTPIP1, PTCD3, PTGS1, PTPN2, PTPN22, PTPN4, PTPRC, PTPRE, PTPRN, PUM1, PWP1, PYGB, PYHIN1, QRICH1, QSOX1, R3HCC1, RAB1B, RAB28, RAB31, RAB37, RAB4A, RAB5B, RAB6B, RABEP1, RALGPS2, RANBP1, RANBP2, RASA2, RASSF4, RB1CC1, RBL2, RBM10, RBM17, RBM25, RBM26, RBM28, RBM5, RBM6, RBMX, RBPMS2, REST, REV1, RFC1, RFC4, RFXANK, RGS2, RHAG, RHOA, RHOBTB3, RHOH, RHOT2, RICTOR, RIF1, RIGI, RNASET2, RNF19A, RNF213, RNF6, RNMT, RNPC3, RNPS1, RORA, RPA3, RPAIN, RPAP2, RPF1, RPL10, RPL10A, RPL11, RPL12, RPL13, RPL13A, RPL14, RPL18, RPL18A, RPL19, RPL21, RPL22, RPL22L1, RPL23, RPL23A, RPL24, RPL27, RPL27A, RPL28, RPL29, RPL3, RPL30, RPL31, RPL32, RPL34, RPL35, RPL36, RPL37, RPL37A, RPL38, RPL39, RPL5, RPL6, RPL7, RPL7A, RPL7L1, RPL8, RPL9, RPLP0, RPLP2, RPS11, RPS12, RPS13, RPS14, RPS15, RPS15A, RPS16, RPS18, RPS19, RPS2, RPS20, RPS21, RPS23, RPS24, RPS25, RPS26, RPS27, RPS27A, RPS28, RPS29, RPS3, RPS3A, RPS4X, RPS5, RPS6, RPS7, RPS8, RPS9, RPSA, RPUSD3, RRAS, RSL1D1, RSPH1, RSPRY1, RSU1, RTF1, SAAL1, SAFB, SAFB2, SAMD3, SAMD9L, SAMM50, SAP30BP, SART1, SASH3, SAT2, SCAPER, SCN1B, SCOC, SCP2, SEC11C, SEC16A, SEC24B, SELL, SELP, SELPLG, SERF2, SERPINA1, SERPINB9, SERPING1, SERPINI1, SETD5, SETDB2, SF3A3, SF3B1, SFPQ, SFSWAP, SFXN3, SGK1, SH2D1B, SH2D2A, SH2D3C, SH3BGRL2, SH3BGRL3, SH3TC2, SHPRH, SIAE, SIDT2, SIGIRR, SIRT2, SIVA1, SKAP1, SKAP2, SKIC8, SLA2, SLC10A3, SLC11A1, SLC20A1, SLC25A30, SLC25A36, SLC25A38, SLC38A1, SLC38A12, SLC40A1, SLC44A2, SLC4A1AP, SLC50A1, SLC6A6, SLFN5, SLIRP, SMAD2, SMAP2, SMARCA4, SMARCAD1, SMARCB1, SMC1A, SMC5, SMC6, SMCHD1, SMG1, SMOX, SMPD1, SMS, SMTN, SNRNP200, SNRPA1, SNRPD1, SNRPD2, SNRPE, SNRPF, SNRPG, SNX14, SNX29, SOAT1, SON, SORD, SORL1, SOS2, SP100, SP110, SP140, SP140L, SPAG7, SPARC, SPDYC, SPEN, SPG11, SPIDR, SPINT2, SPOCD1, SPTAN1, SPTLC1, SREK1IP1, SRI, SRP72, SRPK2, SRRM1, SRRM2, SRRT, SRSF11, SRSF2, SRSF5, SRSF7, SSBP1, SSR2, SSR4, SSRP1, STAB1, STAT4, STIM1, STK10, STK17B, STMN1, STOM, STRAP, STT3A, STT3B, STX4, STX8, SUGT1, SUN1, SUPT16H, SUPT20H, SVIP, SYMPK, SYNCRIP, SYNE1, SYNE2, SYNGR2, SYNRG, SYTL3, TAF1, TAF1D, TAGAP, TALDO1, TANGO2, TARDBP, TARS2, TBC1D10C, TBC1D13, TBC1D4, TBCA, TBPL1, TCERG1, TCF7, TCIRG1, TCTA, TCTN3, TDG, TEP1, TES, TEX264, TEX9, TFAM, TFIP11, TFPI, TGFB1I1, THADA, THEM4, THOC1, THOC6, THYN1, TIA1, TIAL1, TIMP1, TM4SF1, TM9SF3, TMBIM6, TMC6, TMCO1, TMEM131, TMEM140, TMEM147, TMEM154, TMEM164, TMEM179B, TMEM185A, TMEM208, TMEM219, TMEM43, TMEM50B, TMSB15A, TMX2, TMX3, TNFSF10, TNKS2, TNPO1, TNRC6B, TOLLIP, TOM1, TOM1L1, TOMM20, TOMM22, TOMM7, TOP2B, TOPBP1, TOR1AIP1, TPM1, TPM2, TPP1, TPR, TPST2, TRAF3IP3, TRAPPC1, TRAPPC2L, TRAPPC8, TRAPPC9, TRAT1, TREML1, TRIM28, TRIM33, TRMT13, TRPM7, TRPV2, TRRAP, TSPAN13, TSPAN2, TSPAN3, TSPAN9, TSPYL2, TSTD1, TTC14, TTC17, TTC3, TTLL7, TTN, TUBA1B, TUBB1, TUBB2A, TUBB4B, TUBB6, TUBG2, TUFM, TXK, TXNIP, TXNL4B, TYK2, U2AF1, U2SURP, UBA2, UBB, UBE2J1, UBE2L3, UBE3A, UBE3B, UBE4A, UBL4A, UBL7, UBLCP1, UBR1, UBR5, UBTF, UBXN1, UCP2, UFL1, UNC50, UPF3B, UQCRC2, USE1, USP16, USP25, USP3, USP7, USP8, UTP6, UVRAG, UXS1, VAMP4, VAMP7, VCAN, VCL, VEPH1, VIL1, VIM, VNN1, VPS11, VPS13B, VPS13C, VPS13D, VPS8, WAS, WASF1, WBP2, WDFY4, WDR1, WDR33, WDR7, WDR70, WDR75, XAB2, XAF1, XK, XPA, XPC, XPO6, XRN2, YIF1B, YLPM1, YTHDC1, ZAP70, ZC3HAV1L, ZCCHC7, ZDHHC4, ZDHHC6, ZER1, ZFAND5, ZNF106, ZNF185, ZNF346, ZNF367, ZNF638, ZNF778, ZNHIT3, ZRANB2, ZRSR2, ZZZ3

Column: Table4.XLSX-Table_S4-Table_S4_Univariate_Cox_regression_result_of_platelet-related_genes_in_the_TCGA_cohort
Caption: Click here for additional data file
Genes (100): ABLIM3, ADA, ANKRD13D, ANKRD17, ANKRD36, ANKZF1, ANXA6, ARHGEF1, ASCC3, ATP6AP1, AUP1, BBLN, BCAP31, BEST3, BIRC3, C1orf198, CCNL2, CD2, CDC42SE1, CLK1, CLK4, CNN1, COMMD6, CRELD1, CTC1, CWC15, DDX24, DDX46, DENND5A, EIF3G, EPS15L1, ERAP1, ESAM, FARS2, GBP5, GNB5, GOSR1, GZMA, HSPH1, IDS, IKBKG, INTS3, IRF1, KATNAL1, KCNMB1, KHDRBS1, LGALS8, LSMEM1, LUC7L, LYAR, MAP1A, MED13L, MITF, MRPL1, MYL9, MZB1, NAAA, NDUFA12, NFKB1, NLRP1, NPL, NPM1, NUP133, NXF1, PA2G4, PFDN2, PPP1R18, PPP1R21, PRDX2, PTPRN, RBPMS2, SEC24B, SERPINA1, SERPING1, SH3TC2, SKAP1, SLA2, SLC11A1, SMC1A, SORD, SPARC, SPOCD1, SRP72, SYNCRIP, TFAM, THADA, TIAL1, TMC6, TPR, TRAPPC2L, TREML1, TSPYL2, TUBA1B, TUBB6, TUBG2, VIM, WASF1, XPA, YIF1B, ZNF638

Column: Table5.XLSX-Table_S5-Table_S5_LASSO_Cox_regression_coefficients_of_10_predictor_genes_in_the_TCGA_cohort
Caption: Click here for additional data file
Genes (10): ANKRD13D, ANKRD17, ATP6AP1, C1orf198, CLK1, ERAP1, LSMEM1, PTPRN, SKAP1, TIAL1
